Paper: PMC10577324
Gene lists read by software from the paper's tables and supplementary files (Rummagene). Names were converted to human gene symbols, whatever the organism studied; row order is not kept.

Column: mmc3.xlsx-Table_S3_ES_solved_case-Gene_CNV
Caption: Supplementary Table S3
Genes (12): COL4A3, APOL1, TREX1, NPHS1, COL4A4, CLCN5, TRPC6, TULP3, TTC21B, UMOD, COL4A5, PKHD1
